Gene lists read by software from the paper's tables and supplementary files (Rummagene). Names were converted to human gene symbols, whatever the organism studied; row order is not kept.

Genes (7): ADA2 NLRC4 OTULIN POMP PSMB8 STING1 TNFAIP3
Column: v1.xml-Table_1-Gene

Genes (5): ADA2 NLRC4 OTULIN STING1 TNFAIP3
Column: v1.xml-Table_1-Protein

Paper: PMC5564228
